Paper: PMC8336364
Gene lists read by software from the paper's tables and supplementary files (Rummagene). Names were converted to human gene symbols, whatever the organism studied; row order is not kept.

Column: 13058_2021_1461_MOESM7_ESM.xlsx-KCC_P_4043_Tumour-Gene
Caption: High FGFR2 phosphorylation and AZD454**7**  Additional file 7. Table S5. SNVs in KCC_P_4043 tumor
Genes (353): NFATC2, TMEM209, OR4Q2, OR1E1, KDM4D, IPO4, FBXW12, HAS3, SIN3A, CTRB1, PDE3B, LARS1, ASCC2, RPTN, NAV2, KMT2D, PDK4, EIF3K, RUNDC1, DPP4, MRPL11, PUS10, N4BP3, DYNLL1, ZBTB18, WFS1, POLR1A, DNASE2B, STK24, DEK, TPTE, ADCY1, MAPK10, NUP35, ST3GAL4, NUAK2, CCDC92, KCTD19, CUX1, HEATR4, TOP2B, ZNF300, PTCH2, VARS2, PPP1R15A, FAM135A, ULK3, CIZ1, BRD2, METAP1D, STARD8, HORMAD2, SLC9A7, ZNF611, GSTT1, NOD1, LMOD2, CFAP65, PEG3, MCM10, MCM7, ACAD10, VPS13B, MAGEE1, CYP4F22, PZP, TAOK2, PEX1, CEP295, ELP2, REDIC1, KRT13, HLA-DMB, TSPYL2, TTC16, FBRS, SND1, FGD6, DNAH1, SCNN1A, MAPK15, FILIP1, THBS3, NOTCH1, NPHP1, ISOC2, GBE1, HPCA, FEM1A, CASP8, SEC16A, GLE1, PKN1, TTC39B, TCEA3, SFMBT2, RUSC2, LYST, SLC19A1, NRG2, CCDC142, AP1G1, PRDM11, PSPH, EFCAB8, POLR2A, TGFB1I1, PTCD3, IZUMO2, PALM2AKAP2, SEMA4C, ATF6B, NR2F2, DIP2A, SIMC1, CBX4, DHCR24, MAGEE2, MUC4, ABCF1, CD93, FBXO7, RIN1, MGA, ZNF33A, ARHGEF12, TAT, ATN1, SPECC1L, KRIT1, PTPN13, SMARCA4, CMKLR2, DYNC2LI1, ZNF697, ACAP2, NFKBIE, MOCS1, APH1A, PCDHB8, ARPC1B, ATG4D, PLEK, TAFA3, BICDL1, PPP6R3, ATOH8, ATXN2L, CDC42EP4, NPR2, SLC15A4, ADPGK, WASL, TANGO6, ATP1B2, LMCD1, POTEM, RNF128, MYL5, MAST1, NPFF, COL4A1, KLF6, IL17C, ADAMTS13, ABTB3, ALPI, HDAC7, CCDC27, MCM9, REL, ZNF572, REM1, ASCC3, RNF216, APBB3, CROCC2, NEK1, C11orf24, HECTD3, ARR3, PPP1R3F, PIGQ, EHD3, SLC5A10, CLIC2, SLC2A14, SIGIRR, PTPRQ, COL3A1, RYK, FAT2, AHNAK, ENGASE, TMEM41A, SYNJ2, SZT2, HYDIN, PPP2R3B, DRC11, TTYH3, SNCAIP, SACS, TAAR2, SMIM7, SDR39U1, KHK, CWC22, TIAM1, SLC13A5, NOTCH2, VAV2, ACCSL, MYH7, NUP98, THBS2, LRRC75B, WDR87, NISCH, AKAP17A, MYO1C, PRPF40A, SDK2, KAZN, ROR1, SHANK2, BRPF3, MEOX1, MPP3, MUC1, NSA2, HEPACAM2, NYAP1, PCBP3, CNTROB, SNAPC4, MITF, CRPPA, ANKRD27, TYMS, ZNF142, ANKRD6, CADM2, PRR23B, LCOR, ACBD3, SPATA31A3, GALNT1, AKAP10, RASSF10, WIF1, ZAN, TRPC4, ZNF544, HOXA7, RALGAPA2, MINPP1, SAXO1, ESX1, GHRHR, PPP1R3D, OBSCN, PLIN4, ACTR5, MCF2L, EPAS1, CDH8, MRTFB, AP1G2, CDH2, POLA1, BRCA2, LGR5, XAF1, ZNF404, MPP7, PPM1A, PDE6A, XKR4, PLOD1, ITGAD, SREK1, NFKB1, ANKAR, DHRS2, KNG1, GDF11, DUSP11, SCN11A, OIP5, RCN2, PCDHGA2, NAPSA, LRRC34, PGGT1B, TUT7, LRIG1, SLC9C2, CDC42BPG, SAMD4B, JAK3, TJP2, CAAP1, LRFN2, BICC1, TTN, ZNF618, NIBAN3, TBC1D8, SEMA3C, KY, HOXA13, PTPRZ1, ZNF358, MROH7, CDC42BPA, RTN1, NUP214, HTR3D, BRSK2, OGT, NAPRT, CD200R1L, DQX1, SV2B, AMMECR1, NEURL4, SNX13, PFKL, KIAA0930, PLD2, CACNA1I, TTF2, THAP10, DEPDC5, STAT5B, HSPB1, GP6, FLG2, ANKRD36C, GBP5, MRPS30, RP1L1, TUBGCP3, LRRC40, CORIN, MAPK7, RASA3, NCOA3, NEB, FAM53B, ZNF511, ZNF70

Column: 13058_2021_1461_MOESM8_ESM.xlsx-BLU_TiO2_full_data_matrix-Unnamed_6; 13058_2021_1461_MOESM8_ESM.xlsx-BLU_TiO2_ST_Limma_diff_analysis-Gene_name
Caption: phosphorylated tyrosine enrichment dataset, confirming efficient FGFR4 targeting by BLU9931 (Fig. 4c, Additional file **8**)  Additional file 8. Table S6. MS data for both TiO2 and pTyr enrichment workflows applied to BLU9931-treated HCI-009
Genes (898): POLR1F, CDC5L, AGGF1, GAK, N4BP3, NFIA, WAC, SMC4, ATN1, AP2A1, SYAP1, CSTF2, NOM1, LPIN2, CDC42EP4, PHRF1, CLMN, HNRNPD, CDR2, PA2G4, JUNB, CRBN, NAV1, PTMS, USP9X, RAB8A, PATJ, DHCR7, OGA, PDPK1, OSTF1, MAP9, SUCO, CDK16, GRK6, MPHOSPH10, SLC1A4, DCP2, SON, PDS5B, ATR, KIF1A, SULT2B1, NMT2, DNPH1, KDM6A, TANK, SMG9, CLU, PCDH1, CASC3, ARRB1, SEC62, CPSF7, TOE1, TMX1, MAST2, CKAP5, SLU7, WDHD1, RGPD4, UNG, ARFGEF1, NT5C3A, LMBRD1, CBX5, SYTL3, LIMA1, KLF3, NFX1, KMT2C, CIRSR, CHD1, FOXK1, RELCH, CLN6, PFDN4, DCP1A, RILP, ENSA, RBM8A, PRPF31, QSER1, SF3B1, DIDO1, CCNY, MACC1, FLNC, SLTM, TPM3, AGFG1, RCOR3, KDM2A, NKAP, BCR, CHD3, ABCC5, LSR, NDRG2, ODR4, YJU2, NCOA5, MAP7, MAP4, MTDH, SRPK2, SRSF3, ASAP2, RABL6, NFIC, HNRNPU, RPA1, STAG1, PDCD4, LAS1L, CERS5, SPTLC2, DBNL, EEF2, UBL7, BRPF3, FCHO2, FOXO3, NAF1, MAGI3, SUPT5H, SNX25, LRCH4, PCBP1, PARD3, APC, ERBIN, KTN1, NCOR1, SENP7, DPM1, PHAX, CDH11, GPSM3, TRIP12, PDZD2, GRB14, TNIK, SETD2, KAT8, APBA1, EEF1B2, PKN2, HM13, DDX20, PROM2, PABPN1, TOMM22, GBF1, STRN3, INTS10, OSBP, CHD2, MYEF2, ARAF, EPS8, MARK3, UPF1, SMG1, TPD52, SRRM1, WDR20, MTM1, SDC1, DAB2, LMNB2, EIF3A, NGDN, LEO1, SAFB2, SNW1, HACD3, RGPD1, SYNE2, PGM1, SNX29, LARP7, CNOT2, BRD2, SRSF9, EIF3C, NSMCE3, NOP56, MAPK8IP2, EIF3B, CSRP1, SART3, EXOC1, NUP98, ATRX, GNL1, HERC1, MROH6, FRMD8, PDZD8, BZW1, AAK1, GMIP, WNK2, SCAF8, FOXK2, PRR12, AAGAB, PARVA, KDM3B, KDM1A, RBBP6, SALL2, CENPA, RIOK3, HMGN1, WDR44, CLIC6, SEPTIN9, PSD4, FXR2, GFPT1, MEIS1, IGF2R, OTUD5, NFIB, ITGAL, AP3D1, PGAM1, CHERP, PRKDC, EAPP, CSTF3, TDRP, RTN4, DTX3L, STAT1, EPN1, FAS, RBM19, PCM1, OSTM1, SRPRA, RBM26, DHX34, ESYT2, TRPS1, MEAF6, CDK7, CSNK2B, RIC8A, BAZ1A, GPRC5A, FLNA, INF2, MAPT, MAK16, FGFR3, MECP2, MAVS, RRN3, MAP1B, MAST4, TMC4, ACAP2, SF3A3, VPS51, FXYD3, NMT1, UBXN7, TRIM3, CDK17, FNTA, UBXN4, MARK2, PLEC, FNBP1, BZW2, MLLT3, PHF14, RPAP3, HMGA1, UQCRC1, WEE1, PBRM1, ASAP1, CLN3, UIMC1, SGPP1, TC2N, VIPAS39, PHF8, IWS1, PHF10, ADNP, BECN1, PWP1, PAK4, MBD1, MTOR, DDX41, PBDC1, NSUN2, RRP12, REEP4, WWC3, BAZ1B, WWOX, REEP3, WASL, SMCR8, HNRNPM, MRGBP, BAG6, SYMPK, TOP2B, SP110, DYNC2I1, TXNRD3, ZC3HC1, LIN54, MLF2, MEX3D, SRSF1, PSIP1, FLII, LMNA, SVIL, RRP8, EMD, ZHX3, RCC2, TRA2A, OCLN, HDGF, SRRT, ELF3, ACACB, RREB1, UBA1, NDE1, PGAM4, HERC2, STRN4, NAA38, PCBP2, REM2, CHMP3, DNM1L, SUDS3, PLCH1, KIAA1217, FRYL, NOP14, RALY, DNMT1, LENG1, RBM33, RBM25, DDX3X, PSD3, EHBP1, VIPR1, ZFP91, SPTBN1, XRN2, CHAF1B, CCNL1, IVNS1ABP, ITSN2, PEX19, DDHD1, EPN2, SET, RBM5, BAG3, ATXN2, H1-10, ZC3H4, STX6, DHX16, PKP4, WNK1, DSG2, RFC1, RGS3, RRBP1, NOC2L, NASP, PSMD1, MUC1, GSK3A, DGCR8, PJA2, REEP1, UBR4, ABI2, DOCK6, NIPBL, NOP2, NRDC, WWP2, EXOC4, KMT2D, RSRC2, SRSF5, HJURP, ENTR1, MIB2, SIN3A, CDS1, HID1, PPP6R1, NUCKS1, CHMP5, SP100, NEK7, KIF3A, LRBA, GTPBP4, ICA1, CDK12, PID1, CLIC1, ADD1, PUM2, CPEB2, MATR3, IBTK, MYH10, CDS2, REPS1, PCF11, HECW2, DDB2, XPC, SCAF4, ATF2, HDAC4, FGFR4, ABL2, KHSRP, RAF1, STIM1, MAX, PML, MEPCE, AFF3, PAGR1, MAP1A, WDR13, TLN1, SMC3, JUND, TAF1, CD2AP, STX4, JPH1, STRN, WIZ, ITPR3, CCDC6, SPAG9, RAPH1, CERT1, KCTD1, HSF1, REPS2, IRF3, BCL7C, TSC2, TLK1, BCL9L, TCEA1, ILF3, RPTOR, SYTL2, TRIM24, PAXX, TPD52L2, LRWD1, NBN, SLK, ALS2, CRK, PPP1R2, CCDC88C, TRA2B, EP300, PLCL1, STK10, RIF1, NPM1, G3BP2, VPS50, HDC, SMAP2, WFS1, BAZ2A, DKC1, TRAF2, IFIT1, PNKP, CHD8, HMGN3, EGFR, NUP88, PALM, MYO6, CWC22, LEMD3, NOL8, MCF2L, ABI1, MORC2, EAF1, PKP3, MAP1S, EVPL, TFE3, TRAF7, AMOT, ABCF1, ACTB, WWC1, DOCK7, EMSY, ESF1, DHX57, RERE, TPM1, DCAF5, RSF1, GIT1, SCML2, ITGAM, CEBPZ, BRD4, RTKN, LRP1, PHC3, CASZ1, RBP1, RBM6, PHF6, CIC, MFSD6, TOX4, HSPB1, EEF1D, NOS1AP, SRRM2, RNF4, KMT2B, CDK1, HDAC2, RBM17, TACC2, SSRP1, USO1, LUC7L, FRS2, DLG1, SLIRP, LAD1, KLRG2, MBP, TXLNA, CKLF, NPM3, PCNP, NR2F6, UBE2O, POGZ, KLC4, CDC42BPB, RBMX, RYBP, PSPC1, VGLL4, STK4, SGTA, NEK6, BICD2, C9orf78, C2CD3, RBMX2, CCND3, PSMD2, RBP2, MACF1, AP3B1, PRKRA, FXR1, APMAP, SAFB, PURB, TMCC1, ETV6, MED13, SUMO1, BOP1, MED1, MRE11, PPP1R12A, HNRNPK, EPS15, TLE3, TJAP1, NELFE, ZBTB1, PTBP1, MISP, TAOK3, PDCD5, CLCC1, CPSF2, CD276, DDX54, KNOP1, SCRIB, KIF1C, DDX42, TGS1, CCDC9, MYH14, FARP1, TANC1, NMD3, AKT1, GPN1, NCK2, NCOR2, TMF1, OTUD4, RUNDC1, DCAF6, LMNB1, CMTR1, NOP58, POLR3E, EIF2A, PNISR, MCM2, CNNM4, ALDOA, POLR2L, GSE1, SUPT6H, SNTB1, SHC1, JADE3, STMN1, PDS5A, PGM3, FUBP3, MYO9B, SNIP1, SNX17, CERS2, MVP, DEK, PRCC, MAPK8IP3, CD44, KIF5C, MYH9, SLC43A2, CLIP1, PHIP, NAGK, NRBP1, KLC2, DTL, HUWE1, CTR9, GAB1, RNF20, FHAD1, U2AF2, DDX50, ACACA, THOC5, UVSSA, UBQLN2, XRCC1, YAP1, DVL3, EAF2, LARP1, DDX46, ERBB2, RASIP1, C2CD5, PRRG4, TRIM28, AKAP8, EP400, ZMYM4, ERCC5, VAMP4, C2CD2, SPEN, ILKAP, GCFC2, SMIM1, GTF2I, ATF7IP, SHB, SCFD1, TAF12, PPIP5K2, G3BP1, RBM14, SNX1, RFFL, MCM3, STAG2, CXXC1, SLC2A4, STUB1, TJP3, CENPU, EIF3J, UBE4B, KAT6A, UBN1, NSMCE4A, CSN3, NSRP1, MYLK, KAT7, MNX1, MINK1, ETV3, SPAG1, ARFGEF2, SAP30, WAPL, CHD1L, PATL1, ZCRB1, NFIX, RBM39, RECQL5, SRSF2, SF3A1, FARP2, MED24, KIFAP3, MBD3, SF3B2, AFF4, RCOR1, AEBP2, PANK2, GATA3, AUTS2, EPPK1, MADD, NUFIP2, PELP1, NKTR, BRAF, BTF3, PPIG, LEMD2, PPP1R13L, TPMT, OSBP2, F11R, CLINT1, ZFR, RPRD2, ACLY, DENR, HDAC1, UHRF1, IFIH1, TNS3, TJP2, UBR5, PARN, RBM10, C19orf33, PRDM2, BCAS1, ROCK2, RMDN3, SRC, CDK13, NUMA1, SRSF6, DDX21, TFG, RBM3, SETX, STK3, TCF20, PKP2, AATF, CCAR2, CERS4, NDRG1, MRTFB, EDC4, TCEA3, VPS4B, PAK2, HLTF, RB1, DCLK1, CAPS2, STT3B, HNRNPC, EIF3G, MDC1, CEBPB, MFAP1, VAPB, ENAH, STK26, PEA15, ABCA2, SRP72, SIDT2, OGFR, TOP2A, NOLC1, ATG2B, ZNRF2, SLC31A2, SKIC2, WBP11, EIF3K, WRAP53, HCFC1, COBL, UTP18, BRD1, PARG, ZFYVE19, KIF23, PACS1, COG4, PRAG1, NME2, ACBD5, ADCY6, LASP1, PTMA, BRPF1, TP53BP2, BUD13, UTP3, RBM15, SRSF8, MAF1, PALLD, PARP12, ANK3, ERCC6, FRMD7, COPB2, PHF2, GYS1, CALU, SP3, CASP3, SYNRG, DCAF8, SYT7, MED19, NELFB, POLR2A, SRSF7, DTD1, DDX51, CAAP1, ROCK1, TOP1, CHD4, GRWD1, TEX2, KLC1, CCNK, HABP4, CAP1, ATG9A, SSH3, IGFBP5, UCHL3, WDR75, DDX24, MIA2, KLC3, BCL7B, KRI1

Column: 13058_2021_1461_MOESM8_ESM.xlsx-BLU_pTyr_full_data_matrix-Gene_name
Genes (273): COPA, CDK1, EPHB4, EPHA2, PLCG1, INPP5D, LDHA, PTPRC, LSR, PTTG1, BCAR1, CD2AP, MYH4, FGFR4, RAB13, MATR3, DBNL, ANXA2, LMNB1, MRPL58, UMPS, N4BP3, RAB8B, CPNE3, ATOX1, EPHB3, TAMALIN, PRLR, PTK2B, CRIM1, PKP2, WASL, FLNA, NCK2, HIPK1, EGFR, SMC3, PDIA4, HNRNPD, ERBB4, MUC1, EPHA4, HSPB1, DYRK3, FER, PGK1, ACKR3, DDR1, FLNB, PHB1, SLC44A2, NPDC1, PABPC3, EEF1A1, TNK1, ERBIN, FGFR1, TTC9, ADAM9, NTMT1, MYH11, NUCB1, PACS1, KMO, ASAP3, PGAM4, BCR, PPIA, TEC, RBBP6, SRP14, PALS1, EPHA3, SDC4, CRIP1, MAGI2, PARD3, PCDH1, PALLD, CRKL, AFAP1, ESYT1, PCM1, IST1, FAS, SHC1, STAT1, EPPK1, EFNB2, RBMX, SMC1A, CDK16, EIF3C, RAN, SCAF8, STAT6, PTK2, EPS8, GSTP1, SHB, AP1B1, CAV1, SPAG1, TLN2, ABI2, G6PD, PIK3R2, ANXA4, SRRM2, CTCF, CILK1, HIPK3, ACTB, LRBA, FLOT1, ALDOA, ELMO2, SEC62, MGP, NCK1, F11R, MYH9, HMGB1, MYH1, STAM, NPM1, CPNE1, CALU, FRK, ECI2, DDX3X, APLP2, ANXA5, TC2N, SFPQ, FGFR3, PKP3, DHX9, FKBP4, TNS2, MARK2, MYH8, SRSF7, EVPL, YIF1A, CDK5, WIPF2, DCTN3, FOXJ2, FUS, PTBP1, RAB8A, NEDD9, POF1B, CDKL5, PARD3B, PKP4, SON, LASP1, TPM1, MISP, ABI1, GPRC5A, PTPRA, PTPRK, ABL1, ARAP2, VASP, DSC3, ZNF24, BRK1, PTBP3, RIN1, CRK, PGAM2, TJP2, MT-CYB, MAGI1, MYH10, IGF1R, ESYT2, RCN1, PEAK1, ERBB3, LIAS, PEBP1, LYN, RASA1, TNK2, CDK2, NME2, SKAP2, PGAM1, EPHA1, GMDS, ACTN4, VTA1, EMD, DSG2, INPPL1, PIN4, CSK, MPP7, DLG3, PTK6, KIAA1217, MYH2, MOB4, COBL, CASQ1, PCNA, NUCB2, YIPF5, DAPP1, MPZL1, SRSF3, FYN, TAOK1, ITSN2, PYGB, ERBB2, DLG1, ANXA6, STAM2, PARP1, EFS, CYCS, WDR1, PABPC1, DDX3Y, TRA2B, PKP1, PPP1CA, TLN1, TMC5, RBM3, GSK3B, CBLB, HIPK2, HGS, SPTBN1, STAT3, EFHD1, CRIP2, ISOC1, SND1, GAB1, DYRK4, TRAF4, OCLN, EPHA7, DDX5, GSK3A, TMED7, RAB10, TYK2, DCTN2, ACTN1, PRAG1, NUDT5, HNRNPL, OSBP, CCDC6, SYT7, SRSF1, PSME1, NME1, RBM14, ERP29, EFHD2, PDIA3, GGT6, DSC2

Column: 13058_2021_1461_MOESM8_ESM.xlsx-BLU_pTyr_ST_Limma_diff_analysis-Gene_name
Genes (276): FGFR3, STAT6, SPTBN1, DLG3, ASAP3, PKP2, FGFR1, MOB4, MAPK3, SND1, GGT6, RIN1, TLN1, PYGB, MYH11, MUC1, PHB1, DCTN3, ABL1, DBNL, NME1, PTPRA, SRSF3, ELMO2, PLCG1, PARD3, SMC1A, SMC3, AP1B1, TNS2, ITSN2, HIPK2, PKP1, AFAP1, MYH8, PDIA3, DDX3Y, HNRNPL, DDR1, MYH2, CTCF, STAM2, DAPP1, VTA1, TEC, CAV1, CD2AP, EPHB4, FOXJ2, EVPL, DDX5, CDK5, SRSF7, EMD, FLOT1, GSK3B, PGAM2, CRK, LDHA, PGAM4, FKBP4, EEF1A1, RAB10, PCDH1, ANXA5, LYN, KMO, ERBB2, SFPQ, NPDC1, PABPC3, PTK2B, ERBIN, EPHA1, ANXA2, YIPF5, EPHA7, DYRK4, FRK, CCDC6, CALU, N4BP3, TC2N, WDR1, BCAR1, PEBP1, RAB13, NME2, EPHA4, MT-CYB, EIF3C, GSTP1, HSPB1, PALLD, DHX9, NPM1, MAPK9, ARAP2, NEDD9, ABI1, F11R, COPA, EPS8, SYT7, PTPRK, GPRC5A, CRIP2, MISP, PDIA4, STAT3, CPNE1, FLNB, PEAK1, TPM1, PTPRC, CYCS, ANXA4, CILK1, DLG1, TTC9, MAPK8, MAPK7, ZNF24, NCK2, PKP3, MAGI2, ESYT1, PARD3B, WASL, MYH9, CDK1, UMPS, BRK1, TAOK1, FGFR4, NCK1, MPP7, PACS1, APLP2, ESYT2, LSR, TNK2, TRA2B, PRAG1, DYRK3, VASP, ACTN4, WIPF2, FLNA, DDX3X, PGAM1, PKP4, PGK1, PCNA, POF1B, HIPK1, PPIA, ACTN1, RAN, RAB8B, HGS, PIN4, SPAG1, FAS, DSC3, RBM3, PALS1, ABI2, SHB, EFHD2, TYK2, CASQ1, G6PD, SEC62, ANXA6, INPP5D, PSME1, EPHB3, LRBA, MYH10, LIAS, CDK2, RCN1, EPHA3, STAT1, PPP1CA, KIAA1217, NUCB2, EFNB2, SDC4, ISOC1, MPZL1, FYN, TJP2, HIPK3, SLC44A2, PABPC1, DSG2, TNK1, ACKR3, HMGB1, ATOX1, MAGI1, EFHD1, NTMT1, FER, IST1, CSK, LASP1, PTK6, CDK16, ALDOA, NUDT5, ERBB4, RBMX, EPHA2, SON, MARK2, MAPK1, MYH1, PIK3R2, GAB1, PTTG1, PTBP1, RBBP6, ERP29, COBL, MGP, CRKL, SCAF8, MATR3, ACTB, CBLB, SRP14, CRIP1, HNRNPD, PTBP3, SRSF1, DSC2, TMC5, PCM1, TLN2, OCLN, PARP1, MYH4, CDKL5, LMNB1, SHC1, PRLR, OSBP, PTK2, ERBB3, CPNE3, EGFR, EPPK1, RAB8A, ADAM9, CRIM1, TRAF4, YIF1A, BCR, NUCB1, SRRM2, SKAP2, GMDS, STAM, TAMALIN, RASA1, ECI2, INPPL1, DCTN2, RBM14, GSK3A, TMED7, IGF1R, MRPL58

Column: 13058_2021_1461_MOESM5_ESM.xlsx-AZD_TiO2_full_data_matrix-Unnamed_1
Caption: Out of the three TNBC PDX, KCC_P_4043 demonstrated high sensitivity to AZD4**5**  Additional file 5. Table S3. MS data for both TiO2 and pTyr enrichment workflows applied to AZD4547-treated KCC_P_4043
Genes (1291): TRIP12, SLC20A2, TCEA3, COPB2, PCBP1, SYAP1, ZNF318, CDH1, DDB2, ABCF1, MAPT, PDLIM4, STXBP5, PPP1R9B, PPHLN1, OSTF1, KAT7, TERF2IP, TAGLN2, NUCKS1, BAZ1B, SLC1A3, PPP1R11, RRAGD, PAFAH1B2, HNRNPM, WNK2, CPSF2, DDX42, WIZ, RBP2, TOM1L1, MAP4K4, EPRS1, DDX50, MBP, ACLY, RAF1, PCNP, TGS1, ARHGEF6, PAXBP1, DHCR7, PRMT3, CCAR2, HNRNPD, PXN, PI4KA, DDX21, MAP4, PKP2, EIF4ENIF1, KLC1, JPH1, RBM34, CALML5, AFF4, ENPP3, UBAP2L, RALBP1, EIF4A3, CADPS2, PLEKHF1, CHD8, CRK, IQSEC1, ENSA, MPHOSPH10, BLTP3A, BAG6, NOP2, KLF3, RPLP0, DAP, RANBP1, GMIP, PLEKHG3, LMO7, PTDSS1, TMEM51, CLASP1, NDE1, KMT2B, SMG9, SLC4A4, BCR, TPM3, RREB1, CDC42BPB, PTPN14, DDX3X, VAMP4, XRN2, CDK7, ADNP, CENPA, FNBP1, TACC2, RHBDF1, SMIM1, PFKFB2, MINK1, CARMIL1, KIDINS220, EP300, H1-4, MACF1, SP110, MYH14, RUNX1, ST13, UHRF1, ATRX, LATS1, GPS1, MACROH2A1, PHLDB2, LNPK, PRKAR2B, NCOA5, ANK3, ZBTB7A, RFFL, WAC, G3BP2, ZDHHC5, FUBP3, ZFR, MAPK8IP3, LCP1, GPI, CCNY, FARP1, ACTN1, AHNAK2, RBM17, SEPTIN5, MRGBP, TCOF1, GSK3A, PEX19, ETV6, USP24, F11R, NSFL1C, TOMM70, CSTF2, CLIP1, RSF1, VCPIP1, MATR3, TSC1, JADE3, ZMYND8, ARFIP1, SMARCC1, DIS3L2, INCENP, POLR2A, DPM1, LSP1, ERCC6, RABL6, GLI4, TOP1, EPS8L2, OTUD4, RBM8A, ATF2, LRWD1, TNS2, CERT1, RFC1, PAK1, LASP1, MARK3, RSL1D1, GPN1, EML4, DUS3L, WDR44, THUMPD1, TMSB4X, PLCH1, SMARCA4, PRKAR1B, SORBS2, SH3GL1, PDLIM5, RAD23B, RBM6, SHROOM3, TJP1, C1orf35, STK39, CRBN, DNMT3A, PRKAR2A, ADAM17, KIAA1143, GRAMD1A, ZSWIM8, LMNB2, NES, YY1, EPB41L1, ATXN2L, LRP1, PNISR, ESYT2, NPY1R, KPNA6, TCEAL3, SLC4A1AP, FKBP15, RBM39, RBM14, ASAP1, EIF4G3, PRKAA1, PPAN, PCF11, AKT1S1, PWWP2A, SVIL, ACSS2, SEPTIN9, TANC1, TVP23C, INTS3, SPINDOC, ZRANB2, RPAP3, MVB12A, RTN4, ADD3, HSP90AB1, TBX3, AGGF1, ACBD5, FKBP4, CAPS, NEDD4L, PRP4K, GTF3C4, RNF113A, CD276, NHSL3, RABGAP1, TEX2, HDAC4, VPS51, SNX30, SMARCC2, TOE1, SF3A1, NAB2, GTF2F1, ZC3HAV1, HID1, IQSEC2, KDM2A, BCLAF1, KLHDC4, RER1, SEC22B, PPP4R2, HDAC1, PPP1R2, NUFIP2, USP9X, POM121, TAGLN, MAK16, ERRFI1, SMC3, UNC93B1, RETREG2, MLF2, VPS50, FCHO2, SEPTIN7, FAM114A1, CEP350, FLNA, DLG5, ABLIM1, NOLC1, BCL11A, GIT2, RBM10, LSM14A, SLC6A14, PPFIBP1, PNPLA2, GOLM1, CTR9, ZNF219, DNPH1, ZNF316, MDC1, H1-2, ARHGDIA, KRT18, SHANK2, TRIM33, RECQL5, MAP2, TOPBP1, CDS1, SPTAN1, SH3KBP1, WDR75, ARHGAP17, ZNRF2, PPP1R7, PPP1R13L, SNTB1, WRNIP1, FOSL2, RAB8A, PRKDC, NFIX, ACTB, AKAP8, MAPK14, CEP43, SCAF1, UBR4, CHRAC1, DKC1, DMTN, ZNF185, MORC2, PKP3, ATG2B, CHMP3, TMX1, NIPBL, MYH9, GAK, MAP3K20, SENP7, TPD52, CPEB4, SUMO1, GIGYF2, RANBP3, EHBP1, BRD2, GCFC2, GYS1, BCL7C, PDS5B, PLIN1, MYO18A, FOXC2, RASIP1, PRPF38A, ZFAND5, C9orf78, MTCL2, ALKBH5, SOX10, TP53BP1, APBA1, DPF2, POLR1A, PDHA1, RBM12B, GINS2, GUCY1A1, ARHGAP5, ATAT1, DVL1, CHD4, TCP1, BAG3, HDGFL2, DPYSL3, PRPF38B, NDRG1, PABIR1, FNBP1L, MIA2, ELMO1, CTPS1, TBC1D9B, ARHGEF11, SRPRA, PFDN4, FXYD3, IWS1, RPLP2, MICAL3, CTPS2, KIFC1, ZNF638, SYNPO2, FGD5, BUD13, MLPH, USP7, CEP89, BAIAP2L2, SEC31A, RBMX, SNW1, KRI1, CCDC9, DCP1A, GRK5, XRCC1, SRSF10, MTDH, GPSM3, GTPBP1, SSB, ARID1A, CSF1R, REPS2, PSMD2, NSUN2, NFIB, DEPTOR, RBMXL1, NUP214, SRPK2, ANKRD13D, EIF3A, SAFB, CERS4, DMD, DTD1, FOXC1, DBN1, SAP130, QSER1, ARHGEF16, TTN, ARHGEF2, SMIM13, NPM3, ADGRL2, EMSY, TMEM132A, MIEF1, ACIN1, DYNC1I2, CEBPZ, STRIP1, HNRNPC, WASHC2C, PHF8, BANF1, NOM1, GTF3C3, TLE1, WNK1, MPRIP, MCM2, PPP1R2B, COPA, GBF1, CCDC86, SRSF1, KIAA1217, RBM15B, ARHGAP35, SELENOS, RALGAPA1, ARFGEF2, EIF1AD, SMARCAD1, SH3BP1, SNX18, NCK2, DENR, ZFC3H1, ABRAXAS2, DYNC1LI1, HMOX1, SNRNP200, PDCD4, CD2BP2, RAI14, TVP23B, GORASP2, STAG1, XPO4, BRPF3, HIRA, NAP1L4, GIT1, RPRD1B, SCML2, RUNDC1, TCF4, PALM2AKAP2, TRIM3, KTN1, NAF1, TLE3, EIF4G1, LRRFIP2, NAGK, SON, VIM, LEO1, GPAT3, SOX13, DNMT1, TOMM22, TTC7A, BZW1, MED19, GAB2, GRB7, DNAJC21, AATF, POGZ, ZBTB21, PLXDC2, ITGAM, NOC2L, RBM5, CALD1, CYBRD1, RPS6KA3, TRERF1, EFHD2, LEMD3, EVA1A, CPSF7, RBM33, MARCKS, SRSF11, UBR5, MEPCE, AJAP1, RPRD2, NUCB1, UTP3, STIM2, NOP58, AFAP1, THOC5, TJAP1, CTNND1, UBL7, AHNAK, MAPK3, NFIA, SAFB2, DVL3, DSG2, USP16, ARFGAP2, CHAMP1, PALLD, DBNL, HSPA12B, DHX16, BLOC1S3, MYBBP1A, PPP6R3, MAPK1, SRSF8, EIF4B, AKAP13, STX4, WDHD1, CCDC88C, PSIP1, FNDC3A, BAIAP2L1, TRPS1, RIC8A, INTS1, RRAGC, RPS6KA1, TRA2A, NRBP1, HP1BP3, DOCK7, MEX3D, DOCK1, HNRNPU, VRK3, TRIM24, GRK6, DSG1, PRCC, SFSWAP, TRIM2, USO1, ADD2, SULT2B1, HDGF, CAMSAP3, CDS2, CCDC25, SURF2, EPS15L1, SMARCA2, IPO5, WASHC2A, DPYSL2, BCL7B, TSLIG2, EPHB4, PCM1, MAP1S, IGFBP5, NKAP, EHBP1L1, FIP1L1, NIBAN2, PARD6A, CCNT2, PACS1, DISP2, KCTD12, LARP7, PAXX, EIF3B, NEXN, OSBPL8, PURB, NONO, PKP4, TPM1, MARVELD2, WAPL, CAMSAP2, PRRC2C, OSBP, BNIP3L, PDXDC1, CAPZB, NOP56, SRP72, SCRIB, HOMER3, ACACA, SCAMP2, DCP2, H1-5, PRR12, PGRMC1, PRPF40A, LIMK1, MED1, WTAP, PRR36, MTX3, STUB1, MCRIP1, BIN1, CTTNBP2NL, OSBP2, INTS10, PARVA, MOB1A, PSMD1, PGM2L1, PUM1, CAAP1, TXLNA, MCRS1, CXorf38, ZFYVE19, FMNL2, PJA1, RB1CC1, ITPRID2, CDK1, ITGAV, MOCOS, RAB11FIP2, QSOX2, ADD1, PDS5A, JRKL, DDX41, SUZ12, NCAPH2, PABPN1, SLTM, ANKRD17, DYRK1B, TP53I11, FAM177A1, PPP2R5D, CDH11, GATAD2A, WWOX, BCKDHA, FAM53B, MAX, HNRNPA3, ARHGEF40, HNRNPA2B1, NELFE, CLCC1, PHAX, SRRM2, GFPT1, ZC3H18, PPIG, RANBP10, RCOR3, TCEA1, UBE2E3, LAD1, EAF1, EIF5B, LIG3, CGNL1, CGN, ZNF530, IGF2R, SIL1, SPAG9, ESF1, SGPP1, SLC26A6, GSE1, SHROOM2, REEP4, GMPS, GPATCH2, RBM25, RALGAPA2, CFL1, CEP170B, CDKN1B, ZBTB1, RICTOR, ERBB2, PEA15, NOL8, HNRNPA1, RLF, GAL, RAPH1, PNN, TRAPPC14, SLC16A1, PXYLP1, PPP1R9A, PNKP, PGM3, PTK2, LARP1, SPTBN1, TRMT6, LUC7L3, SHTN1, TREX1, RPTOR, GATAD2B, CARHSP1, HMGA1, TOX4, PHRF1, PLEC, PBRM1, ZC3H13, TOP2B, ARVCF, PPFIA1, PWP1, SP4, PAPOLA, TBC1D22B, SLC14A1, PUM2, EAPP, ZC3HC1, DLG1, PAGR1, TRIM32, BRD1, TPD52L2, TMX2, PTBP1, ABL2, IRF2BPL, MED24, MTRES1, PABIR2, SMC4, MICALL1, TTYH3, PLEKHA6, SUN2, IRF2BP2, DENND1A, SQSTM1, ZMYM4, EPB41L3, AIF1L, COBLL1, FUNDC1, PAK2, CD44, LARP4B, UTP14A, MSN, VIRMA, RAB12, TP53BP2, RNF4, MYEF2, TBC1D25, CADM4, NPM1, LRRC47, PA2G4, MFSD6, G3BP1, ASAP2, PTGES3, RABEP1, EPS8L1, SLC30A1, SNX29, HSP90AA1, TFIP11, WRAP53, GAPVD1, SDE2, CDC42EP4, CPD, PTPN3, SPTBN2, SYNRG, MYL12A, ATXN2, HSPB1, ZKSCAN1, PATL1, ATP13A1, IRS1, RMDN3, MFAP1, ARMCX3, PML, DCLK1, NIBAN1, LIMA1, NUMA1, FILIP1L, USP10, EFTUD2, SNX17, NEK7, TLN1, OTUD7B, AKT1, RNASEH1, CRACDL, PDAP1, DNTTIP2, RNF139, PDCD5, MPZL1, SLC9A1, CHLSN, GPATCH1, ATP2B1, USP34, DGCR8, PRKAG2, TBC1D4, EIF2S2, DLGAP4, PRKD2, RRP1B, LIG1, SYNE2, SGTA, STMN1, LMNB1, TJP2, REPS1, STAG2, SEC16A, PHIP, LRRFIP1, WEE1, TNS1, GNL1, PBXIP1, CTNNA1, ATL1, RIF1, LRATD2, GLCCI1, TAOK3, ZC3H4, RNF20, WDR20, SH3BP4, BABAM1, HMGN1, CHERP, ZNF148, ADSL, CXADR, RANBP2, DENND4C, WWC1, CIC, ANKS1A, ZC3H14, DDX54, PIP5K1B, HIRIP3, CDK12, ARID4B, SRC, EIF5, HDLBP, EIF3C, ZC3H11B, RETREG3, PHACTR4, JPT1, PPP1R1B, NUCLEOLIN, EFS, NCOR2, MTOR, EVI5, PRPF31, ITGB4, LMOD1, SIPA1L1, CC2D1A, PYGO2, TBC1D2B, CLSPN, MAP1B, CXCR4, JUNB, PI4K2A, NAV2, DNAJC1, PRDM2, KIF13B, TOR1AIP1, CERS2, MTMR12, NHERF1, SEPTIN2, ZNF704, SRRM1, MTA1, H1-3, HECTD1, OGFR, RIOK1, ARRB1, NMT1, SF3B2, RHBDD1, DBR1, LLGL2, GRB14, AAK1, EIF2A, WDR13, FXR2, CD2AP, CDK11A, BZW2, STK3, ZFP91, COBL, CAP1, NGDN, DSP, USP20, CASZ1, DHX34, RRBP1, CCDC88A, CLASP2, ENAH, RERE, GOLGA4, CSTF2T, ARAF, TRAFD1, ARHGAP32, LEMD2, PLCL1, FOXK1, RAB11FIP1, TFAP2C, TXNRD3, EEF1B2, FLII, RCC2, HSPA1B, TCF20, EML3, SSRP1, SUPT6H, MOB1B, NDRG2, SUDS3, SLC29A1, NUP98, CTNNB1, MYLK, FTSJ3, MAP7D1, TGOLN2, ERCC5, XPC, TOP2A, EPB41, LMNA, KDM1A, DTL, RAPGEF2, SLC35A5, PCYT1A, ATP1A1, UBXN7, SLC12A2, ROCK1, SKIC2, KPNA2, SLC16A14, NFIC, EIF4EBP1, CCDC6, SP100, PTMA, MAP1A, MARK2, PRRC2A, HSPA1A, C1orf52, FOXJ3, OXR1, BRAF, PLEKHF2, KIAA1671, CCNK, SCFD1, NRDC, SASH3, MAPRE2, BRF1, KHDRBS1, MAVS, SCAF8, AHCYL1, EIF3K, ZNF687, TBC1D30, CDK13, KLRG2, MPHOSPH8, HDAC2, SRRT, IRF2BP1, SPEN, SORT1, UTP18, FGD3, MARCKSL1, AXIN1, KAT8, ARL6IP4, DDX46, PARN, AGFG1, ARK2N, CRYBG1, MKI67, HSF1, PPP1R12A, ARHGAP12, SACK1F, SIRT1, UBE4B, PPP1R3D, SRSF2, CASC3, LOXHD1, ABCC4, SRSF9, PROM2, TAF12, EDC4, CHD3, MYO9B, BICD2, STARD10, PHF6, BOD1L1, CSTF3, KIF1C, PRKAR1A, LSR, TMF1, TFPT, STRN, DHX32, RSRC2, REEP1, TRA2B, AFDN, COL6A3, KHSRP, RPS6, NCOR1, FOXJ2, SACK1B, PRKAB2, U2AF2, MAPK1IP1L, FYN, EEF1D, SF3B1, SNIP1, TOPORS, IKZF3, TNIK, PATJ, PRKRA, ENTR1, UNG, ANP32B, TMPO, TJP3, SEC61B, DHX57, SNRNP70, CANX, WDR3, KLC2, CEP170, PIEZO1, RTKN, PACSIN2, PDLIM2, SACK1H, POLD3, C2CD5, NOS1AP, RCOR1, WBP11, LIN54, KLC3, GTF3C1, ZNF446, BAD, HACD3, DCAF6, PTMS, HNRNPUL2, GALNT7, C1orf21, TCEAL6, SYTL3, ALDOA, FAM234A, YAP1, PTPN12, EEF2, SLIRP, KANK1, STK4, ARHGAP39, DSTN, DDX24, STT3B, SMN1, USP6NL, PCDH1, CHAF1B, EIF4G2, MRE11, AGTPBP1, USP39, BNIP3, BOP1, RPS3, CLN3, TRAPPC10, TLN2, CMTM4, PELP1, TUBA1C, MAP2K2, CNOT12, MCM6, TPMT, MCM3, SLC23A2, PHF3, SF3A3, ASMTL, PLEKHA7, ARFGEF3, PAK4, ABI1, RALY, GRB10, CNKSR3, C2CD2L, TRIP10, HNRNPH2, SNAPC5, DIDO1, VAPB, PALM, RALGPS2, GTF3C2, C2CD2, CTTN, RHBDF2, EPPK1, MEAF6, BRD4, CDC42EP1, MRTFA, ELAC2, ERC1, TRIM28, UPF1, YBX1, HMGN3, TMEM238, DOCK6, PACSIN3, SAC3D1, TRAM1, ARHGEF5, CENPF, SRSF7, MCM4, RBM15, SNAPIN, ACAP2, RGPD4, DYNC1LI2, VGLL4, MAP3K7, CRTC3, PBDC1, KPNA3, SIRT2, PHF2, THRAP3, ARHGAP1, MTFR1L, RBM26, AP3B1, C11orf96, ATP7A, HUWE1, GRHL1, STIM1, EIF3J, RBBP8NL, SRSF6, CWC22, FARP2, EXOC1, HEATR5B, DAB2IP, ARHGAP21, DEK, VPS4B, FAM174C, SF1, RIPK2, CLNS1A, SIN3A, POMC, RAB11FIP5, AKAP11, SPECC1L

Column: 13058_2021_1461_MOESM5_ESM.xlsx-AZD_TiO2_diff_analysis-Gene
Genes (571): PWP1, ACACA, NOL8, FXR2, PTGES3, PUM2, TRIM24, DPYSL2, NUCKS1, ZBTB7A, DDX41, UTP3, CDK13, RNF4, PACSIN3, TP53BP1, PLEKHA7, ACSS2, H1-5, HDAC2, DOCK6, SF3A3, SRPK2, HMOX1, OSBP2, CERS4, ABRAXAS2, USP34, POGZ, ARMCX3, ZC3H18, EIF2S2, PRKD2, WASHC2A, SIRT2, SLC16A14, SRSF11, ARPP19, PAPOLA, USP10, AGGF1, CYBRD1, VIM, SRSF10, LMNB1, RIOK1, GIT1, MPHOSPH10, COBL, VGLL4, KDM2A, BCR, DNPH1, DDX24, AP3B1, SEC61B, UBR5, UPF1, UBR4, CNOT12, NOP58, CDC42BPB, PSIP1, TOX4, KIAA1671, ERCC6, SRRM1, MARK3, WBP11, DNMT1, PLEC, GYS1, CDS2, AKAP8, LAD1, U2AF2, HIRIP3, TOR1AIP1, ZNF318, EML3, PAXBP1, SRSF7, STAG1, OXR1, DSP, USP20, PPP1R2B, CCDC6, ARVCF, NFIC, VRK3, EXOC1, ZC3HAV1, CDK1, HNRNPA1, MLPH, CCDC86, PRP4K, SQSTM1, PRPF40A, DLG5, GCFC2, TEX2, EIF4EBP1, INTS10, MICALL1, ATAT1, GSE1, GIGYF2, C1orf35, RANBP10, CTTN, H1-4, GSK3A, MYO18A, ENSA, CDK7, CDK12, RICTOR, EIF3K, PCM1, MAK16, CHD8, HMGN3, CAMSAP3, MTCL2, RETREG3, EPB41L1, LEMD2, EAPP, OSBPL8, PATL1, PAXX, NCK2, PSMD1, DVL3, UNG, DHX34, RAD23B, ARRB1, WAPL, ABCF1, TUBA1C, DISP2, RBM10, STUB1, TPD52L2, ATL1, RALGAPA1, PPIG, PPP1R2, PPP1R11, ERBB2, GTF2F1, TGS1, BAZ1B, EHBP1, ARFGEF3, SRSF1, KPNA6, BOP1, CTNNA1, ITPRID2, CEP89, SPEN, RABL6, HUWE1, RANBP3, MKI67, AHNAK, DEK, BAG3, BABAM1, RNF113A, ZNF446, NHSL3, POLR2A, RBM14, AFF4, SLC29A1, AKT1, BCLAF1, FXYD3, NDRG1, CCDC9, ATXN2L, SAP130, FLII, SAFB, FARP1, PCF11, SPINDOC, VPS51, SIRT1, DCP2, WDHD1, SRSF2, SP100, DENR, CCDC88C, RBM5, PRPF38A, SURF2, CIC, CDS1, POMC, RSF1, SACK1H, RBBP8NL, ARHGEF2, STMN1, ARHGAP32, RANBP2, CPD, NUMA1, RBM39, ELAC2, REPS1, NES, PPP2R5D, HID1, SMG9, CTNND1, DSG1, LMNA, RBM25, PRKAR1B, BAIAP2L1, PRRC2C, PCBP1, RBM15B, QSER1, ZC3H4, EIF1AD, GAK, SNIP1, AGFG1, LRATD2, TMPO, PPP1R1B, CLSPN, DENND4C, KLF3, SLTM, THRAP3, EP300, ARFIP1, SMC4, RPRD1B, TOP1, NGDN, WEE1, ZDHHC5, NUP214, BUD13, FUNDC1, EPS15L1, GATAD2A, MTX3, HNRNPA3, TACC2, MAPK1IP1L, RPS6KA1, GORASP2, MAP2K2, PCNP, SMIM13, IRS1, ARAF, HNRNPA2B1, MIEF1, MCM2, WWOX, NFIB, KPNA2, DEPTOR, SAFB2, SMARCA4, RERE, RAB11FIP2, MRE11, SOX10, SRSF8, CENPF, SH3BP1, WDR75, RALGAPA2, DBNL, FGD5, MARVELD2, TLE1, AKT1S1, FAM174C, PARVA, ZC3H13, BOD1L1, RAB11FIP1, WDR44, RIC8A, SUN2, TANC1, BZW1, ARHGAP1, PAK1, CLIP1, RECQL5, HECTD1, HDAC1, ZC3HC1, RAPGEF2, CLN3, BCL11A, CAP1, INCENP, DTD1, DYNC1LI1, TBC1D4, CDC42EP1, RCC2, HMGA1, BNIP3L, UBAP2L, CC2D1A, RB1CC1, CHD4, SMN1, HP1BP3, NCOA5, NEDD4L, FOXK1, TRIP12, ARHGAP17, ANKRD17, YAP1, PHF6, FARP2, DKC1, PROM2, GNL1, KLHDC4, ARHGEF16, PHACTR4, SYNE2, NIBAN1, SYNRG, WRNIP1, RRP1B, STXBP5, VPS50, THOC5, TSC1, ATXN2, EIF5B, PTPN3, NDRG2, CEP170B, LLGL2, PARN, SOX13, PACS1, ZC3H11A, RALBP1, CADPS2, DNTTIP2, DIDO1, USP6NL, LARP1, PDXDC1, TJP1, ST13, AFDN, SNW1, WASHC2C, ESYT2, VCPIP1, FNBP1L, SEC16A, CAAP1, KANK1, ARFGEF2, ZNRF2, RAI14, MDC1, PDS5B, CAMSAP2, BAG6, PIP5K1B, MAP3K20, SCAMP2, LMNB2, PXYLP1, PALM2AKAP2, DPYSL3, MTMR12, XRN2, PRPF31, CHERP, CLCC1, DSTN, CD44, CTNNA2, RANBP1, NKAP, PPP1R13L, TJP3, MARK2, MICAL3, CTPS2, MFAP1, NOC2L, EIF3B, BLTP3A, ADNP, PTK2, RPAP3, IWS1, DGCR8, ZNF185, NOP56, DYNC1LI2, SULT2B1, BZW2, EIF4G1, DNAJC21, HDGFL2, BAD, NOP2, DHX16, MCM3, LSR, NPM3, BNIP3, AATF, LARP7, ZSWIM8, SFSWAP, PEX19, COBLL1, SMARCAD1, MCRIP1, NFIX, UTP18, RPS6, OSBP, STIM2, ARHGEF11, PRKAG2, MED1, SRSF9, DDX3X, CCAR2, PHIP, BLOC1S3, MIA2, GPATCH1, C2CD5, CEP43, TRA2B, IPO5, STIM1, MAPK1, MEX3D, PLEKHF1, BCL7C, SNRNP70, ACIN1, DDX50, CALD1, DVL1, SUZ12, CERS2, CPSF2, ARHGAP12, RBM15, TRA2A, NOLC1, EIF3A, PAK4, CARHSP1, MACF1, NDE1, RBM6, PDCD4, NIBAN2, IRF2BPL, F11R, FAM114A1, ZC3H11B, GIT2, MAP7D1, NPY1R, PABIR2, AHNAK2, NCOR2, COPA, HDGF, CARMIL1, MED19, AKAP11, SF3B2, DBN1, FIP1L1, NONO, USP24, TJP2, IGFBP5, PALLD, SCRIB, ERRFI1, CFL1, DLGAP4, KLC2, DDX46, NPM1, MEAF6, GLCCI1, ANKS1A, PTPN14, ANK3, PRMT3, NUCLEOLIN, SCAF1, ITGB4, SRPRA, ABCC4, PPP1R7, DDX21, PABIR1, FKBP15, OTUD4, ERCC5, DCAF6, PKP4, EMSY, TXLNA, ENAH, GRAMD1A, TOP2B, KAT7, EPS8L2, DTL, BRD2, JPH1, CHAMP1, EEF1B2, CMTM4, LASP1, SLC12A2, PRRC2A, RTKN, NSFL1C, MARCKSL1, HEATR5B, MAVS, MBP, ACLY, EIF4B, PRR12, SRRM2, GFPT1, SRSF6, CXCR4, CLASP1, KRT18, LRRFIP1, CSTF2T, TOMM70, DYNC1I2, LIN54, SON, GPI

Column: 13058_2021_1461_MOESM5_ESM.xlsx-AZD_pTyr_full_data_matrix-Gene
Genes (128): PKP4, DLG1, CAVIN1, EPHB4, FRK, TEC, FGFR2, PTPN11, MRPL13, CTTN, TNS1, ARHGAP42, ABL1, NEDD9, MAP3K4, SNRNP70, PIK3R2, HIPK3, EIF5B, ESYT1, GAREM1, CILK1, PRP4K, PXN, TNS2, CLTC, HSPE1, ITGB4, SIGIRR, LDHA, EEF1A1, SIRPA, PGAM2, LSR, PTPRA, ANXA2, FYN, STAT3, INPPL1, DBI, TYK2, DYRK1A, PIN4, FLNB, ERRFI1, ARHGAP35, TLN1, ANK3, SDC4, SHC1, VTA1, MAPK14, EFS, ENO1, SPATC1, SHB, DLG3, PIK3AP1, PGAM1, INPP5D, MPZL1, CTNND1, COQ5, HIPK1, PRKAR1B, MAPK3, TGFB1I1, SARS2, WASL, TJP2, H4C1, COBL, MRPL58, SYK, GAB1, VCL, KIAA1217, GSK3A, C11orf52, MAPK12, PTK2, MAPK7, ITGB1, ABL2, GSK3B, WAS, NARS2, CRKL, GPRC5A, DYRK4, DCXR, ANXA5, CDKL5, CRIP2, TNK2, TLN2, CDK5, BCAR1, CAV1, EPHB3, VIM, CDK1, PEAK1, NCK1, DYRK3, EGFR, GADD45GIP1, FGR, PARD3B, CFL1, PIK3R1, ARHGAP12, NCK2, DSP, ERBB3, WDR1, PRKCD, PTK6, PARD3, SKAP2, MAPK1, ACTB, NAXD, EPHA2, FRS2, HIPK2, MYH9, EPB41L1

Column: 13058_2021_1461_MOESM5_ESM.xlsx-AZD_pTyr_diff_analysis-Gene
Genes (55): PIK3R2, PTPN11, DSP, NAXD, INPPL1, PTK6, MAPK7, FGFR2, DBI, MPZL1, BCAR1, TYK2, DLG1, DLG3, ARHGAP12, ITGB4, EPHB4, EEF1A1, ERRFI1, SIRPA, CDK1, GAB1, ENO1, PRP4K, ESYT1, DYRK3, H4C1, FRS2, EPHA2, KIAA1217, CTTN, EPHB3, ENO3, MAPK1, PARD3, MAPK3, PTK2, EIF5B, ANK3, PKP4, SHB, TLN1, ERBB3, SNRNP70, LSR, SHC1, NEDD9, TJP2, LDHA, CDKL5, PRKAR1B, VTA1, SYK, EFS, PXN
